Paper: PMC6161166
Source: Rummagene, which extracts columns of genes from supplementary tables. Genes are given as human symbols even where the study used another organism, and not in the table's order.

Column: proteomes-06-00032.nxml--Gene_Symbol
Caption: the direction of change or that showed no abundance differences between AD and control (**Table 1**)  Summary table showing cross-study results from the proteins illustrated in Figure 2. The arrow shows the direction of change in the neurodegenerative disease compared to controls. PD: Parkinson’s Disease, LBD: Lewy Body Dementia, APS: Atypical Parkinsonism, FTD: Frontotemporal DementiaALBAPLP1APOEAPPCHGACHI3LCST3IGF2NPTX1SCG2SCG3TTRUBBVGF
Genes (13): NPTX1, CST3, APP, UBB, VGF, ALB, CHGA, APLP1, APOE, IGF2, TTR, SCG3, SCG2
